Paper: PMC3698021 (part 2 of 3)
Source: Rummagene, which extracts columns of genes from supplementary tables. Genes are given as human symbols even where the study used another organism, and not in the table's order.

Column: 1476-4598-12-63-S1.xls-common-Unnamed_2
Caption: knockdown of IGFBP2 were generated. Among several clones, two of the clones (C5 and C**1**)  Additional file 1List of common probe between IGFBP2 Knockdown clones C5 and C12  Click here for file
Genes (2384): AAMDC, ABCA1, ABCA3, ABCB1, ABCC3, ABCC4, ABCC5, ABCE1, ABCF2, ABCG1, ABHD12B, ABHD13, ABHD2, ABHD6, ABRACL, ABRAXAS1, ACAA2, ACAD11, ACADVL, ACAP1, ACAP2, ACAT2, ACCS, ACO1, ACOT9, ACRBP, ACSL1, ACSS1, ACSS2, ACTB, ACTG1, ACTR5, ACVR1C, ACY1, ACYP1, ACYP2, ADAM10, ADAM17, ADARB1, ADAT2, ADCY4, ADCY6, ADCY7, ADD3, ADGRA2, ADGRA3, ADGRB1, ADGRE2, ADGRG1, ADGRV1, ADI1, ADM, AFG1L, AFTPH, AGAP4, AGMAT, AGPAT4, AGR2, AGTPBP1, AHCTF1, AHNAK2, AHRR, AIMP2, AJUBA, AKAP1, AKIP1, AKR1C3, AKR7A2, ALDH1A1, ALDOA, ALG1, ALG10, ALG10B, ALG2, ALG3, ALG5, ALKBH2, ALYREF, AMACR, AMDHD1, AMIGO2, AMN, ANAPC5, ANGEL2, ANK3, ANKRD13C, ANKRD29, ANKRD37, ANLN, ANO1, ANP32B, ANP32D, ANP32E, ANTXR2, ANXA11, ANXA7, AOC3, AOPEP, AP1AR, AP1B1, AP1S1, AP1S2, AP1S3, AP2B1, AP3S1, APAF1, APCDD1, APMAP, APOBEC3B, APOBEC3C, APOBEC3D, APOBEC3F, APOC2, APOE, APOH, APOL6, ARC, ARCN1, ARF4, ARF5, ARFGEF3, ARHGAP11A, ARHGAP18, ARHGAP26, ARHGAP4, ARHGDIB, ARHGEF1, ARHGEF39, ARHGEF4, ARIH2, ARK2N, ARL4A, ARL6IP1, ARMC5, ARMC7, ARMC8, ARMC9, ARMCX6, ARPC4, ARRDC4, ASAH1, ASB13, ASB16, ASB6, ASB9, ASF1B, ASIC1, ASPHD1, ASPM, ASRGL1, ATAD2, ATAD5, ATF3, ATF6, ATF7IP2, ATG10, ATG5, ATL1, ATP10A, ATP13A1, ATP1B1, ATP2A2, ATP4A, ATP5IF1, ATP5MF, ATP6V1E2, ATP8B2, ATP9A, ATRX, AUNIP, AURKA, AURKB, AVIL, AVPI1, B3GALT4, BABAM2, BACE2, BACH1, BAG3, BAIAP2, BAMBI, BARD1, BATF2, BATF3, BBS9, BCKDHB, BCL11A, BCL2A1, BCL2L1, BCL2L12, BCL3, BCOR, BCORL1, BCR, BDKRB2, BEST4, BET1L, BEX2, BEX5, BHLHA15, BICRAL, BIK, BIRC5, BLM, BLMH, BLOC1S4, BLVRB, BMAL1, BMERB1, BMP5, BMP6, BOD1L1, BOK, BPNT1, BPTF, BRAT1, BRCA1, BRCA2, BRD7, BRI3BP, BRIP1, BRMS1, BRMS1L, BSPRY, BTBD16, BUB1, BUB1B, BUB3, BUD13, C11orf21, C11orf52, C18orf54, C19orf33, C1QTNF6, C1RL, C1orf162, C20orf141, C21orf58, C3orf18, C5orf22, C6orf15, C6orf89, C7orf33, C9orf40, CA12, CA9, CAB39L, CACNA2D4, CACNB1, CACNB3, CACYBP, CADM1, CADPS2, CALB1, CALB2, CALCB, CALD1, CALM3, CALR, CALU, CAMK1D, CAMK2N1, CAMKK1, CAMKK2, CAMSAP1, CANX, CAPG, CAPN12, CAPRIN1, CARD14, CARHSP1, CASP3, CASP6, CASP8, CAT, CATSPER2, CAV1, CAVIN3, CBFB, CBS, CBX1, CBX5, CCDC112, CCDC191, CCDC24, CCDC28B, CCDC34, CCDC47, CCDC50, CCDC66, CCDC74B, CCDC77, CCDC86, CCDC91, CCL24, CCM2, CCNA2, CCNB1, CCNB2, CCND3, CCNF, CCNG2, CCPG1, CCSER2, CD109, CD164, CD44, CD55, CD59, CD68, CD82, CD86, CD8B, CD99, CDAN1, CDC20, CDC25A, CDC25B, CDC25C, CDC37L1, CDC42, CDC45, CDC5L, CDC6, CDC7, CDCA2, CDCA3, CDCA5, CDCA7, CDCA7L, CDCA8, CDH3, CDK19, CDK2, CDK20, CDK8, CDKN1C, CDKN2A, CDKN2B, CDKN2C, CDKN2D, CDKN3, CDRT4, CDT1, CDYL, CEACAM19, CEACAM5, CEACAM6, CEBPB, CEBPG, CELA3B, CELF1, CELSR1, CEMIP, CENATAC, CENPA, CENPE, CENPF, CENPH, CENPI, CENPK, CENPL, CENPM, CENPN, CENPO, CENPP, CENPQ, CENPU, CENPW, CEP128, CEP135, CEP15, CEP152, CEP164, CEP192, CEP250, CEP295, CEP55, CEP57L1, CEP70, CEP78, CERK, CES2, CFAP70, CGNL1, CHAF1A, CHAF1B, CHCHD7, CHD1, CHD8, CHEK1, CHEK2, CHID1, CHKA, CHMP4B, CHORDC1, CHRM2, CHRM3, CHST6, CHSY1, CHTF18, CIAPIN1, CINP, CIP2A, CIRBP, CIT, CITED2, CITED4, CKAP2, CKAP2L, CKAP4, CKLF, CKMT1B, CKS1B, CKS2, CLCN3, CLEC3B, CLEC4A, CLGN, CLIC1, CLIC5, CLINT1, CLIP1, CLIP4, CLN3, CLN5, CLRN3, CLSPN, CLYBL, CMAS, CMC2, CMTM4, CMTM7, CNP, CNTRL, COA7, COG1, COG3, COL8A1, COMMD4, COPS7B, COPZ1, COPZ2, COQ2, COQ7, CORT, COX20, COX6B2, COX7A2, COX8A, CPAMD8, CPAP, CPE, CPLX1, CPNE3, CPNE7, CPT1B, CRACR2B, CRCT1, CREB5, CREBBP, CRELD1, CRELD2, CRIM1, CRIPTO, CRYGS, CSF1R, CSGALNACT2, CSNK1D, CSNK1G2, CSRNP2, CSRP2, CST7, CSTF2T, CTAGE1, CTAGE4, CTAGE6, CTBS, CTC1, CTDSPL2, CTIF, CTNNB1, CTNS, CTSB, CTSK, CTSV, CUL5, CXCL1, CXCL2, CXCL3, CXCL6, CXCR4, CXorf38, CYB561, CYB5R1, CYBRD1, CYCS, CYP26B1, CYP27A1, CYP2E1, CYP2J2, CYP2R1, CYP3A7, CYP4V2, CYP51A1, CYTL1, DALRD3, DBF4, DBI, DCAF11, DCAF4, DCAF8, DCK, DCLRE1C, DCUN1D3, DDAH2, DDB2, DDIT4, DDX11, DDX18, DDX42, DDX52, DDX54, DEAF1, DECR1, DECR2, DEK, DENND1C, DENND3, DENR, DEPDC1, DEPDC1B, DEPDC7, DEPTOR, DERA, DGCR8, DGLUCY, DHDH, DHFR, DHFR2, DHRS3, DIAPH3, DIO3, DIS3, DKC1, DKK1, DKK3, DLGAP5, DLL3, DLST, DLX2, DMKN, DMRTA1, DNA2, DNAJB1, DNAJB11, DNAJC1, DNAJC10, DNAJC15, DNAJC7, DNAJC9, DNALI1, DNHD1, DNM2, DNMT1, DNPEP, DNTTIP2, DONSON, DPCD, DPH2, DPH5, DPH6, DPH7, DPY19L1, DPYSL3, DR1, DSCC1, DSN1, DST, DTL, DTX3, DTYMK, DUSP1, DUSP14, DUSP3, DUSP6, DUSP8, DUT, DVL1, DYNC1LI2, DYNC2I2, DYNLRB1, DYRK2, DYSF, DZIP3, E2F1, E2F2, E2F6, E2F8, EBP, ECT2, EDEM2, EDEM3, EDN2, EEF1A1, EEF1AKMT3, EEF1G, EEF2KMT, EFCAB11, EFCC1, EFHD2, EFNB1, EFNB3, EGFL7, EGFR, EGLN1, EGLN3, EGR1, EGR4, EHBP1, EIF2A, EIF2AK2, EIF2B1, EIF2S1, EIF3D, EIF3G, EIF3K, EIF3L, EIF4B, EIF4EBP2, EIF4H, EIF5, EIF6, ELAVL1, ELF2, ELF3, ELOVL1, ELP4, EMD, EME1, EMP1, ENO2, ENOSF1, ENSA, ENTPD3, ENTPD6, ENTR1, EPB41L2, EPB41L4B, EPHA4, EPHB6, EPOR, ERAP2, EREG, ERGIC1, ERLEC1, ERLIN2, ERMP1, ERN1, ERO1B, ERP44, ESCO2, ESPL1, ETFA, ETFB, ETNK1, ETS1, ETV4, EVPL, EXO1, EXTL3, F13A1, F2RL1, F8A1, FABP1, FABP6, FADS3, FAF2, FAM107B, FAM110D, FAM111A, FAM111B, FAM114A2, FAM131A, FAM135A, FAM13B, FAM149B1, FAM222A, FAM3C, FAM43A, FAM90A1, FAN1, FANCA, FANCB, FANCD2, FANCG, FANCI, FANCL, FANCM, FARP1, FARS2, FAS, FASLG, FASTK, FBLN1, FBN3, FBXL2, FBXO22, FBXO28, FBXO31, FBXO33, FBXO34, FBXO38, FBXO41, FCHO1, FCRLB, FCSK, FDXR, FEM1A, FEN1, FEZ2, FGF3, FGF7, FGF9, FGFBP1, FGFBP3, FHOD3, FIRRM, FJX1, FKBP11, FKBP3, FKBP7, FKRP, FLNA, FLNB, FLNC, FN1, FNBP4, FNDC3A, FNDC3B, FNTA, FOLR1, FOS, FOSB, FOXA2, FOXA3, FOXC1, FOXK2, FOXM1, FPGT, FRYL, FSTL3, FTHL17, FTL, FTO, FUBP1, FUBP3, FUS, FUT1, FXYD4, FYCO1, FYTTD1, FZD10, FZD6, G0S2, G3BP2, GAA, GABARAPL2, GABBR1, GALNT10, GALT, GAMT, GAP43, GAPDH, GAPDHS, GAS2L3, GASK1B, GATA6, GATD1, GBE1, GCFC2, GCHFR, GDE1, GFRA3, GGA3, GGCT, GGCX, GGH, GIGYF1, GINS1, GINS2, GINS3, GINS4, GIPR, GJB1, GLA, GLG1, GLUL, GMIP, GMNN, GNA13, GNE, GNL3, GNL3L, GNPDA1, GOLGA3, GOLGA6B, GOLGA8A, GOLGA8B, GOLIM4, GOLM1, GOLM2, GOT1, GP9, GPALPP1, GPATCH2, GPATCH2L, GPD1L, GPD2, GPI, GPR137B, GPR143, GPR155, GPR157, GPR183, GPSM2, GPX2, GRAMD1B, GRAP, GRB10, GRB7, GSN, GSR, GSTT2, GTF3C2, GTF3C6, GTPBP2, GTPBP6, GTSE1, GULP1, GUSB, GZF1, H1-2, H1-5, H2AC21, H2AC7, H2AC8, H2AX, H2AZ1, H2AZ2, H2BC11, H2BC12, H2BC12L, H2BC13, H2BC14, H2BC17, H2BC21, H2BC26, H2BC3, H2BC5, H2BC9, H3-3A, H3C1, H3C10, H3C12, H3C2, H3C6, H3C7, H4C13, H4C2, H4C3, H4C4, H4C8, H6PD, HACD1, HACL2, HADH, HARBI1, HARS2, HASPIN, HAT1, HAUS1, HAUS4, HAUS6, HAUS8, HBEGF, HDAC5, HDDC3, HDGFL3, HDHD2, HDLBP, HELLS, HEMK1, HES1, HES6, HEXIM1, HGD, HID1, HIPK2, HKDC1, HLA-C, HLA-DQB1, HLA-DQB2, HLTF, HM13, HMCES, HMGA1, HMGB1, HMGB2, HMGB3, HMGN2, HMGN3, HMGN5, HMMR, HMOX2, HNRNPA2B1, HNRNPA3, HNRNPC, HNRNPH1, HNRNPK, HNRNPL, HNRNPU, HOMER2, HOOK2, HOXA7, HOXB4, HOXB5, HOXB6, HOXB8, HOXB9, HOXC9, HPF1, HPS1, HRK, HROB, HS2ST1, HSD11B1L, HSD17B1, HSD17B8, HSDL2, HSP90AA1, HSP90B1, HSPA13, HSPA1A, HSPA4L, HSPA5, HSPA6, HSPA9, HSPBAP1, HSPH1, HTR7, HTT, HYLS1, HYOU1, IARS1, IBTK, ICA1, ICAM2, ICE2, ID1, IDH1, IDH2, IDI1, IDS, IER2, IER3, IER5L, IFI27L1, IFNGR1, IFT22, IFT46, IGDCC4, IGF2BP1, IGFBP1, IGFBP2, IGFBP4, IKZF5, IL11RA, IL15RA, IL20RB, IL23A, IL6R, IMP4, IMPACT, INCENP, INF2, ING1, ING5, INIP, INO80, INSL3, INTS10, INTS12, INTS4, IQCC, IQCH, IQCN, IQSEC2, IRF2, ISOC1, ISX, ISYNA1, ITCH, ITFG1, ITGA3, ITGAE, ITGB1, ITGB2, ITGB3BP, ITGB7, ITGB8, ITIH4, ITM2C, ITPKA, ITPR1, ITPR2, ITPR3, ITSN1, IWS1, JAK1, JAK3, JAKMIP1, JARID2, JMJD4, JPH3, JUND, KANK2, KATNAL1, KCNH2, KCNH6, KCNIP4, KCNJ14, KCNMB4, KCNN4, KCNQ1, KCNQ2, KCTD11, KCTD9, KDELR2, KDELR3, KDM3A, KDM5B, KHK, KIAA0513, KIAA1191, KIF11, KIF14, KIF15, KIF18A, KIF20A, KIF20B, KIF22, KIF23, KIF24, KIF2C, KIF4A, KIFC1, KIFC2, KLF14, KLF15, KLF4, KLF5, KLF6, KLF9, KLHDC7B, KLHDC9, KLHL12, KLHL22, KLHL25, KLHL27, KLHL7, KLK10, KLK11, KLK8, KNL1, KNSTRN, KNTC1, KPNA1, KPNA2, KPNB1, KRABD5, KREMEN1, KREMEN2, KRT33A, KRT40, KRT8, KRTAP3-1, KRTAP3-3, KRTAP5-8, KRTCAP2, L2HGDH, L3MBTL3, LAD1, LAMA3, LAMB2, LAMB3, LAMC3, LAMP2, LAMP3, LARS1, LBR, LCN2, LDAF1, LDHA, LDHD, LEF1, LEFTY1, LEMD1, LEMD2, LFNG, LGALS9, LGALSL, LHFPL2, LHPP, LHX6, LIG1, LIG4, LIMA1, LIMS3, LIN9, LIPA, LIPC, LIPE, LMCD1, LMLN, LMNB1, LMNB2, LMO2, LMTK1, LOC389831, LPCAT2, LRP2BP, LRR1, LRRC36, LRRC45, LRRC51, LRRC59, LRRCC1, LRRFIP1, LSG1, LSM11, LSM14A, LSM3, LSM4, LSM5, LSM8, LSP1, LTAP1, LTB, LTBP4, LTK, LTV1, LURAP1L, LY75, LYSMD2, LZTFL1, M6PR, MAB21L2, MAD2L1, MAD2L2, MAGED2, MAK16, MAL2, MALT1, MAN2A2, MAN2B1, MAN2C1, MANEA, MANF, MAP1LC3B, MAP3K11, MAP3K14, MAP4K4, MAPT, MARS2, MASTL, MAT1A, MBOAT2, MBTPS1, MC1R, MCAM, MCAT, MCCC2, MCEMP1, MCF2L, MCFD2, MCM10, MCM2, MCM3, MCM4, MCM5, MCM6, MCM7, MCM8, MCUB, MDC1, MDM4, ME3, MEAK7, MED14, MED18, MED21, MED30, MEGF6, MELK, METAP1D, METRNL, METTL25, MEX3D, MFGE8, MFSD1, MFSD12, MGAT4A, MGLL, MGME1, MGST3, MIA2, MIA3, MICAL2, MIMS2, MIPEP, MIS18A, MIS18BP1, MITF, MIX23, MKI67, MKLN1, MLLT3, MLPH, MMACHC, MME, MMP7, MMS22L, MND1, MNMIP1, MNT, MNX1, MOB1A, MOB3C, MOCS2, MORF4L2, MPC1, MPC2, MPHOSPH10, MPP3, MPPE1, MPST, MPZL1, MPZL2, MRAS, MRE11, MROH6, MROH7, MRPL13, MRPL23, MRPL30, MRPL37, MRPL39, MRPL51, MRPS10, MRPS11, MRPS28, MSH2, MSI2, MT1A, MT1B, MT1E, MT1F, MT1G, MT1H, MT1X, MT2A, MTAP, MTBP, MTDH, MTF1, MTFR1L, MTFR2, MTURN, MUC1, MUC20, MUL1, MUTYH, MVP, MXI1, MYB, MYBL1, MYBL2, MYC, MYCBP, MYH3, MYH7B, MYL5, MYL6, MYLIP, MYO19, MYOF, N4BP1, NAA35, NAGS, NASP, NAT9, NAV2, NBPF1, NBPF14, NBPF3, NBPF4, NCAPD3, NCAPG2, NCAPH, NCBP1, NCBP2, NCF2, NCKAP5L, NCLN, NCOA4, NCSTN, NDC1, NDC80, NDFIP1, NDOR1, NDRG1, NDRG4, NDUFA1, NDUFA2, NDUFA5, NDUFA9, NDUFAB1, NDUFB1, NDUFB11, NDUFB4, NDUFB6, NDUFB8, NDUFC2, NDUFS5, NEDD1, NEDD8, NEDD9, NEIL3, NEK2, NEK3, NEURL2, NFE2L1, NFE2L2, NFE2L3, NFIA, NFIL3, NFIX, NFX1, NFYB, NGFR, NHLRC2, NIBAN1, NICN1, NIF3L1, NIPA2, NIPAL3, NKD1, NKD2, NKTR, NLRC5, NMD3, NMI, NMNAT2, NMU, NNT, NOL4L, NOL6, NOL8, NOP56, NOS3, NOSTRIN, NOTCH2, NOXA1, NPAS1, NPHP1, NPHP3, NPHS1, NPL, NR2F1, NRG2, NRGN, NRIP1, NRN1L, NRP2, NSD2, NSFL1C, NSMCE2, NSMCE3, NSUN6, NTAN1, NTN4, NTSR1, NUCB2, NUCKS1, NUDCD2, NUDT1, NUDT15, NUDT16, NUDT21, NUDT4, NUF2, NUFIP2, NUP107, NUP37, NUP42, NUP43, NUP62CL, NUS1, NUSAP1, NXT1, OARD1, OAS3, OAZ2, OBSCN, OCLN, OGG1, OGT, OIP5, OLA1, OPLAH, ORC1, ORC3, ORC6, OSBPL1A, OSCAR, OSTF1, OSTM1, OTUB2, OTUD4, OTUD5, OVGP1, OXTR, P3H3, P4HB, PABIR1, PABPC1L, PACC1, PAFAH1B1, PAICS, PAK1IP1, PAM, PANK2, PANX1, PAQR4, PAQR5, PAQR6, PARG, PARP1, PARP16, PARP4, PARP6, PARPBP, PARVA, PASK, PAX8, PBK, PCBD1, PCCA, PCDH19, PCGF5, PCID2, PCLAF, PCNA, PCNX2, PCOLCE2, PDE2A, PDE4A, PDE4D, PDE7A, PDE8A, PDGFA, PDIA3, PDIA4, PDIA5, PDIA6, PDK3, PDLIM2, PDLIM5, PDS5B, PDXK, PDZK1, PEX11B, PFDN2, PFKFB2, PFKFB3, PFKFB4, PFKM, PGAP3, PGAP6, PGK1, PHACTR2, PHACTR3, PHC2, PHF19, PHF20L1, PHF5A, PHIP, PHLDA1, PHLDA2, PHTF1, PHYH, PHYHIPL, PI4KA, PIF1, PIGG, PIGH, PIGQ, PIGX, PIM2, PIMREG, PIP4K2B, PIP4K2C, PKMYT1, PKN3, PKP4, PLAGL1, PLCB1, PLCG2, PLCXD1, PLEKHA2, PLEKHH2, PLEKHJ1, PLEKHO1, PLK1, PLK2, PLK4, PLOD1, PLOD2, PLPP1, PLPP5, PLS3, PLTP, PM20D2, PMEPA1, PMM2, PNMA3, PNPLA7, POC1A, POF1B, POFUT4, POGK, POGLUT1, POLA1, POLA2, POLD1, POLD3, POLD4, POLE2, POLQ, POLR1B, POLR2E, POLR2G, POLR3B, POLR3E, POLR3H, POLR3K, POM121, POMT1, POMT2, PON2, POPDC3, POTEE, POU4F1, POU5F1, PPARA, PPARGC1A, PPFIA1, PPFIA4, PPIAL4A, PPIB, PPIC, PPID, PPIH, PPM1A, PPM1J, PPP1R12B, PPP1R15A, PPP1R1C, PPP1R2, PPP2CA, PPP2R1B, PPP2R2C, PPP2R3B, PPP2R5C, PPP2R5D, PRADC1, PRC1, PRDX1, PRDX2, PRDX3, PREPL, PRF1, PRIM1, PRIM2, PRIMPOL, PRKAB2, PRKAG2, PRKAR2A, PRKX, PRMT2, PRMT5, PRMT6, PRNP, PROCR, PRP4K, PRPF38A, PRPF40B, PRPH, PRPS2, PRR11, PRR15L, PRSS1, PRSS2, PRSS23, PRSS3, PRSS36, PSAP, PSD3, PSEN1, PSEN2, PSKH1, PSMA2, PSMA4, PSMB9, PSMC3IP, PSMC6, PSMD8, PSME1, PSME2, PSME4, PSPC1, PSRC1, PTBP3, PTCD1, PTGR1, PTGS1, PTK6, PTMA, PTP4A1, PTPDC1, PTPN14, PTPRE, PTPRM, PTRH2, PTTG1, PTTG2, PUS7, PWWP2B, PXMP2, PXMP4, PXYLP1, PYM1, QPCT, QPRT, QSOX1, RAB11A, RAB11FIP4, RAB11FIP5, RAB18, RAB22A, RAB26, RAB2A, RAB31, RAB39B, RAB3D, RAB3IL1, RAB5A, RABAC1, RABEP1, RABL2A, RACGAP1, RACK1, RAD1, RAD18, RAD21, RAD51, RAD51AP1, RAD51C, RAD54B, RAD54L, RAG1, RAMP1, RANBP1, RANBP9, RARRES2, RASD1, RASGEF1A, RASSF6, RB1, RBCK1, RBL1, RBM10, RBM12B, RBM14, RBM25, RBM38, RBMS1, RBMX, RCAN3, RCL1, RCOR3, RDH5, RDM1, RECQL4, REEP5, REEP6, RERE, RETREG2, REXO2, RFC1, RFC2, RFC3, RFC4, RFC5, RFWD3, RGL2, RGS10, RGS11, RGS12, RGS16, RGS3, RHNO1, RHOB, RHOBTB3, RHOC, RHOQ, RIBC2, RIMKLA, RIN2, RIOK2, RIOX2, RLF, RLN2, RMDN2, RMDN3, RMI1, RMI2, RMP64, RNASEH2A, RNASEH2C, RND3, RNF11, RNF121, RNF122, RNF14, RNF170, RNF183, RNF185, RNF2, RNH1, RNPC3, ROBO3, ROR1, RP2, RPA1, RPA2, RPA3, RPF1, RPL10L, RPL13, RPL15, RPL17, RPL18, RPL21, RPL22L1, RPL23, RPL23A, RPL26L1, RPL31, RPL34, RPN1, RPN2, RPS10, RPS13, RPS14, RPS15A, RPS2, RPS5, RPS6KA2, RPS6KC1, RRAGC, RRAGD, RRAS2, RRM1, RRM2, RRN3, RRP12, RRP1B, RRP9, RSAD1, RSL1D1, RSPH1, RSPH9, RSRC1, RTEL1, RTKN2, RTTN, RUFY1, RUMY1, RUNDC3B, RUNX2, RXYLT1, S100A14, SACK1D, SACS, SALL4, SAMD4A, SAP30, SAP30L, SAPCD2, SARAF, SARM1, SASS6, SBF2, SCAF8, SCAMP1, SCEL, SCG2, SCG3, SCLY, SCN4A, SCN5A, SCO2, SCP2, SCPEP1, SCRN1, SDHA, SDHC, SEC11C, SEC14L4, SEC31A, SEC63, SECTM1, SEH1L, SEL1L, SELENBP1, SELENOM, SELENOP, SELENOS, SELENOW, SEMA3A, SEMA3B, SEPHS2, SERINC3, SERPINH1, SERPINI1, SESN2, SESN3, SETDB2, SF1, SFN, SFPQ, SFT2D3, SFXN4, SGCB, SGO1, SGO2, SGSH, SGTA, SH2D2A, SH2D5, SH3BGRL2, SH3BP4, SH3BP5, SH3KBP1, SH3TC2, SH3YL1, SHC4, SHCBP1, SHISA5, SHMT1, SHROOM1, SIL1, SIN3B, SIRT7, SIVA1, SKA1, SKA2, SKA3, SKIC2, SKIL, SKP1, SLAMF1, SLAMF9, SLC10A7, SLC11A2, SLC12A2, SLC12A9, SLC15A4, SLC18B1, SLC19A1, SLC20A1, SLC20A2, SLC22A15, SLC23A2, SLC25A14, SLC25A22, SLC25A27, SLC25A32, SLC25A33, SLC25A36, SLC25A37, SLC29A3, SLC2A14, SLC2A3, SLC30A1, SLC30A7, SLC33A1, SLC35B1, SLC35D4, SLC35F2, SLC37A3, SLC38A1, SLC39A10, SLC39A11, SLC39A13, SLC39A4, SLC3A2, SLC41A3, SLC4A7, SLC50A1, SLC52A2, SLC5A1, SLC5A12, SLC67A1, SLC71A1, SLC7A1, SLC7A5, SLC7A6, SLC9A5, SLC9A8, SLCO1B3, SLF1, SLFN5, SLIT1, SLK, SLPI, SMAD3, SMAD6, SMARCD3, SMC1A, SMC2, SMC4, SMC5, SMC6, SMIM11, SMS, SNAPC2, SND1, SNRNP25, SNRNP48, SNRNP70, SNRPA1, SNRPB, SNRPD1, SNRPD3, SNRPF, SNRPG, SNTB2, SNU13, SNX1, SNX19, SNX25, SOCS2, SOD1, SORBS2, SORCS2, SOWAHA, SOX2, SOX4, SP100, SP5, SPA17, SPAG5, SPC24, SPC25, SPCS2, SPDL1, SPICE1, SPINK5, SPIRE1, SPMIP6, SPON2, SPRED2, SPRING1, SPRY2, SPTBN5, SQSTM1, SRARP, SRCIN1, SRI, SRP9, SRPRA, SRPRB, SRSF4, SRSF8, SRXN1, SSR1, SSR3, ST18, ST3GAL2, ST3GAL4, ST6GAL1, ST6GALNAC4, ST7L, STAG2, STAM2, STAT6, STEAP1, STEAP2, STEAP3, STIL, STK17A, STK24, STK36, STK4, STMN1, STOM, STOML1, STRC, STX16, STX1A, STXBP6, STYX, SUGT1, SULF2, SUMO2, SUPV3L1, SUSD3, SUV39H1, SUV39H2, SYK, SYMPK, SYNE1, SYNE2, SYNE4, SYNJ2, SYTL1, SYTL4, SZT2, TACC1, TACC3, TAF1C, TAF8, TAGLN2, TANC1, TATDN1, TBC1D14, TBC1D20, TBC1D4, TBCC, TBX2, TBXA2R, TC2N, TCEA1, TCEA3, TCEAL3, TCEAL5, TCEAL6, TCEANC2, TCF19, TCF3, TCOF1, TCTA, TDG, TDP1, TEAD4, TEDC1, TEDC2, TEP1, TERF1, TESC, TFB2M, TFF3, TFG, TFRC, TGFBI, THAP10, THBS3, THEM4, THOC3, THRA, TICAM2, TICRR, TIMELESS, TIMM13, TIMM9, TIMMDC1, TIMP3, TJP1, TJP2, TK1, TLE2, TLE6, TLR3, TLR4, TLX2, TM4SF1, TM9SF4, TMA7, TMBIM6, TMC4, TMC6, TMCC1, TMCO4, TMED10, TMED5, TMED7, TMEM106B, TMEM106C, TMEM107, TMEM123, TMEM125, TMEM127, TMEM129, TMEM139, TMEM147, TMEM14A, TMEM150A, TMEM158, TMEM167B, TMEM185A, TMEM185B, TMEM205, TMEM222, TMEM230, TMEM234, TMEM237, TMEM242, TMEM268, TMEM41B, TMEM43, TMEM44, TMEM45A, TMEM50A, TMEM50B, TMEM63A, TMEM74B, TMEM79, TMEM88, TMLHE, TMPO, TMPRSS3, TMPRSS5, TMT1A, TMTC1, TMTC4, TMX4, TNC, TNFAIP2, TNFRSF10B, TNFSF10, TNNT1, TNNT2, TNS4, TNXB, TOE1, TONSL, TOP1MT, TOP2A, TOPBP1, TOR3A, TOX2, TP53I3, TPBG, TPGS2, TPM1, TPM4, TPRKB, TPX2, TRAF2, TRAIP, TRAK1, TRAM1, TRIB3, TRIM13, TRIM2, TRIM26, TRIM35, TRIM36, TRIM69, TRIOBP, TRIP13, TRMT5, TRMT6, TRMU, TROAP, TRPV2, TRPV4, TRPV6, TSKU, TSLIG3A, TSNAX, TSPAN8, TSR2, TSSC4, TTC17, TTC39A, TTC4, TTF2, TTK, TTL, TTLL3, TTLL7, TTPAL, TUBA1A, TUBA1B, TUBA1C, TUBA4A, TUBAL3, TUBB, TUBB3, TUBB4B, TUBB6, TUBB8, TUBE1, TULP4, TXNDC17, TXNDC5, TXNIP, TXNL4B, TYMS, TYW1, U2AF1, UBD, UBE2C, UBE2E1, UBE2G2, UBE2Q1, UBE2S, UBE2T, UBL5, UBQLN1, UBR7, UCN, UGGT2, UHRF1, ULK3, UNC5B, UNG, UNKL, UPF3B, URI1, USO1, USP1, USP13, USP18, USP25, USP28, USP3, USP31, USP34, USP36, USP37, USP54, USP6, USPL1, UTP14C, UTP25, UTP4, VAPA, VAPB, VCF1, VCP, VCPIP1, VDR, VEGFA, VIL1, VMA12, VMA22, VPS29, VRK1, VSNL1, VWCE, WARS1, WARS2, WASF2, WASF3, WASHC3, WDHD1, WDR26, WDR3, WDR43, WDR5, WDR54, WDR59, WDR62, WDR73, WDR76, WDR81, WDR90, WEE1, WHRN, WIPF2, WIPI1, WNT3, WNT6, WSB1, WWP2, WWTR1, XAGE3, XBP1, XPOT, XRCC1, XRCC2, XRCC4, YAP1, YBX2, YBX3, YEATS4, YIF1A, YPEL1, YPEL4, YRDC, ZBTB20, ZBTB24, ZBTB38, ZBTB44, ZBTB47, ZBTB5, ZCCHC14, ZCCHC2, ZCCHC7, ZDHHC11, ZDHHC24, ZDHHC9, ZFAND1, ZFAND5, ZFP36, ZFP90, ZFP91, ZFYVE19, ZHX3, ZMAT2, ZMYND8, ZNF100, ZNF107, ZNF182, ZNF195, ZNF213, ZNF23, ZNF253, ZNF26, ZNF273, ZNF333, ZNF337, ZNF343, ZNF398, ZNF425, ZNF429, ZNF430, ZNF438, ZNF462, ZNF469, ZNF480, ZNF519, ZNF554, ZNF558, ZNF564, ZNF571, ZNF587, ZNF598, ZNF625, ZNF626, ZNF639, ZNF675, ZNF679, ZNF681, ZNF682, ZNF695, ZNF707, ZNF714, ZNF746, ZNF84, ZNF92, ZNF93, ZNFX1, ZNG1B, ZNHIT6, ZNRF1, ZWILCH, ZWINT, ZZZ3

Column: 1476-4598-12-63.nxml--Gene_symbol
Caption: expression profiles of IGFBP2 positive versus negative tumors and IGFBP2 knockdown breast cancer cells. 6**5**  List of top 50 common genes differentially regulated between IGFBP2 positive tumors and IGFBP2 knockdown clonesIGFBP2RASD1FBLN1LMO2RP2ID1FN1SMOC2TMCC1F13A1RB1KCTD9SYAP1DCKTPM4IER3HIST1H2BDTLR4TPM1TXNL5AMACRSOX2ACAA2CASP6RARRES2AY227436TBC1D4KLK8NTSR1AF222023STEAP3DLL3SRP46ACCN2F8A1CLYBLSRPRBARHGEF4STOX2FAM50BKCNN4BCL11APOPDC3CEACAM19EIF3S7ZNF212ALG3KCNJ14TXNDC14PUS7
Genes (48): ACAA2, ALG3, AMACR, ARHGEF4, ASIC1, BCL11A, CASP6, CEACAM19, CLYBL, DCK, DLL3, EIF3D, F13A1, F8A1, FAM50B, FBLN1, FN1, H2BC5, ID1, IER3, IGFBP2, KCNJ14, KCNN4, KCTD9, KLK8, LMO2, NTSR1, POPDC3, PUS7, RARRES2, RASD1, RB1, RP2, SMOC2, SOX2, SRPRB, SRSF8, STEAP3, STOX2, SYAP1, TBC1D4, TLR4, TMCC1, TMX2, TPM1, TPM4, TXNDC17, ZNF212

Column: 1476-4598-12-63.nxml--Gene_name
Genes (47): B3GNT3, CA12, CCL2, COL5A2, COL9A3, COMP, CRISPLD1, CRLF1, CSN1S1, CXCL14, DLK1, FOLH1, FOLR1, FOXA1, GABRP, GATA3, GLYATL2, GREB1, IGFBP2, IRX4, KLK8, KRT23, LUM, MLPH, MYBL1, NAT1, NDRG2, NFIB, PIK3R3, PIP, PREX1, ROPN1, ROPN1B, SCGB2A1, SCGB2A2, SERPINA3, SFRP1, SFRP2, SFRP4, SLC35F3, SOX8, SPON1, SYT13, TFF1, TFF3, THRSP, TTYH1

Column: 1476-4598-12-63-S5.xls-Clone_down_tumor_up-Unnamed_2
Caption: expression profiles of IGFBP2 positive versus negative tumors and IGFBP2 knockdown breast cancer cells. 6**5**  Additional file 5List of differentially regulated probes common between IGFBP2 knockdown clones and IGFBP2 positive/negative tumors  Click here for file
Genes (173): ACAA2, ACADSB, ADAMTS4, AMACR, APOL1, ARID4B, ASB9, ATAD2, ATF7IP2, BAG3, BCL2L1, C3, C6orf15, CAMK2D, CASP6, CCDC125, CCDC25, CCDC88A, CCL2, CCN5, CDC42, CDV3, CEP112, COA6, COL8A1, COX17, CST3, DCK, DDX10, DDX6, DHRSX, DKK2, DNALI1, DNM1L, DTX3L, ECI2, EIF2AK2, ERAP2, ERC1, EZR, F13A1, FASLG, FBLN1, FBXL17, FGF18, FMR1, FN1, FRYL, GASK1B, GNG2, GSTO1, H2AC20, H2BC5, HELB, HIP1, HNRNPA3, HSD17B11, HUWE1, ID1, IER3, IFFO1, IFI27, IFI6, IFIH1, IFIT1, IFIT2, IGF1, IGFBP2, IPO7, IRAK4, IRF2, KCTD9, KLRC4, LGALS1, LGR4, LHFPL6, LILRA6, LMO2, LNPEP, LPAR6, LPGAT1, MAPK1, MBNL1, MICOS10, MMP14, MNMIP1, MSH3, MSI2, MYOF, NAIP, NAT1, NDUFA1, NDUFB1, NDUFC2, NIPBL, NR4A1, ODF2L, OXR1, PANK3, PARD6G, PARP14, PBLD, PCM1, PCSK5, PDLIM5, PDS5B, PGLS, PHF6, PIAS2, PIK3R3, POMP, PPFIBP1, PPIP5K2, PSMA3, PTPN14, PTPRE, PXDN, RARRES2, RASD1, RASSF4, RB1, RET, RHOBTB3, RIOK2, RP2, SCCPDH, SERPINB6, SERPINE1, SH3D19, SLC12A7, SLF2, SMARCA5, SMOC2, SNX25, SOCS3, SOX2, SP5, SPTSSA, SRARP, SRRM1, SRSF4, SYAP1, SYNJ2, TAF1, TAF15, TAPBP, TBL1Y, TCEAL6, TEAD1, TFF3, TLR4, TMCC1, TNFRSF19, TNFRSF1A, TNFSF10, TNS1, TPM1, TPM4, TXNDC17, UBA6, UBR1, UTS2R, VASP, VMP1, ZC3H6, ZCCHC2, ZNF107, ZNF214, ZNF234, ZNF625, ZNF652, ZNF654, ZNF679
